Paper: PMC11531948
Source: Rummagene, which extracts columns of genes from supplementary tables. Genes are given as human symbols even where the study used another organism, and not in the table's order.

Column: CAS-115-3660-s001.xlsx-ES_pt_serum-Unnamed_0
Genes (880): TUBA1A, HAUS3, MAP3K11, EIF3I, LRP1, ADAMTSL4, TAGLN2, CLTA, FGB, RETN, CDC5L, TNC, EFEMP1, MYH9, CALM1, PRSS1, DBI, TSPAN33, SELL, C4BPB, TRAPPC11, RUBCN, H2AC14, RAB25, ITLN1, CDH22, ANXA1, RMDN3, SOD1, CLU, CATSPERE, HLA-A, CPN1, QPCT, CBARP, APOC1, VPS13C, GPX2, CELA3B, SSX1, BIN2, SMIM1, NEBL, INTS8, RBM41, CAVIN2, C1QC, MTPN, ITGB2, DTX2, BCL10, EEF1B2, HGFAC, APOL1, PRUNE1, MYL12A, COLGALT1, MAN1B1, PLTP, EPG5, RIMS2, D2HGDH, HAUS4, YJU2, VCL, SLC12A2, EEF1D, FMOD, KRT1, RHOA, HAGHL, KDM2B, EDRF1, FGFBP2, S100A8, RTN1, G3BP1, HSPA1A, LTBP1, COL2A1, TUBB, NAXE, ITGAE, CPN2, HNRNPM, G2E3, POSTN, COL4A5, THRB, TFPI, FABP5, MMRN1, MDH1, CD82, DNAH8, CP, RNF121, HNRNPAB, DOCK7, LDHC, SH3BGRL3, CHGA, HID1, RP1L1, HRG, PCNA, PIN1, SRP14, RPS21, APOE, IGF1, MRTFA, YBX1, SYNCRIP, NPAS4, ITIH2, CCDC150, GAS1, WDR1, ABHD14B, PCBP2, B2M, S100A9, HMBS, EDEM3, WFDC12, PREX1, EEF2, MMP15, IQGAP1, NEUROG2, COX6B1, COTL1, ANKIB1, YWHAH, SERPINF1, ABRACL, C4BPA, MASP1, CD81, DPP3, MYH10, HCAR2, DOP1B, SVEP1, BMP5, ASIC4, PON1, PPIE, CDYL, YWHAG, RNASE3, C1RL, HNRNPU, GFRA2, LCN2, RNF157, RAP2B, PXDNL, ITGA6, UBA1, PSME1, LPA, KRT10, TSGA10IP, FOCAD, PEG3, IGFBP3, BST2, RNASE4, HLA-B, COL10A1, SERPINC1, HMGB3, HNRNPH3, VTN, SPAG17, RMND1, YWHAB, HSPA5, CCDC9, SFRP1, TPD52L2, PDE10A, KDM4A, HBE1, CTSS, C1S, TPM4, CSRP1, DSP, TEKT5, FLNB, ACAN, ITGB3, DES, URB2, GCA, ATF4, NUDC, ITGAM, TLE1, MME, KRT8, FTSJ3, RPE, CFI, CAP1, SERPINB1, MYL4, GPI, LDHB, TTYH3, TCP1, COLEC11, NEK8, PIGR, PPBP, MARCO, KLHL13, RANBP3, HNRNPCL1, MBL2, SFTPA2, GBP1, PLA2G2D, CD59, ACTBL2, GGT5, STOM, PTGES3, LGALS4, RAN, PKHD1, SLC16A1, FTH1, NDFIP2, LCAT, SELPLG, YWHAZ, KMT2A, LIG4, FTL, SCUBE2, LGALS3BP, FILIP1, HLA-C, PPP1R26, UBA52, VPS53, MDN1, APOB, ITGB1, CNBP, S100A11, TSEN34, SLC4A1, AHSG, MMP3, HACD2, ARHGDIA, MXRA5, MST1, LYPLA2, ZNF274, ACTN1, BID, AHNAK2, PDCD6, CNOT12, PRMT2, MED13L, NPDC1, ZNF619, MAD2L1BP, CAPNS1, HRNR, PRNP, CSNK2B, FERMT3, APOM, TFRC, ZNF239, RAD51AP1, PFN1, CA1, SET, H2BC13, NFATC1, CALR, ITIH1, CD14, LARP1, PYCARD, FAM107B, MFAP5, SCGB3A1, CDH23, C1R, APOA4, PCDH12, PROZ, STAU1, ANGPTL6, OLFM1, HPX, C16orf54, F2, HSPE1, FARSA, ANPEP, CFL1, FICD, CAMP, PAK2, NACA, CDC42, TLK2, GSTA5, ARFGEF2, FBN1, NOTCH3, ZNF3, CEACAM8, APOA5, PLG, LOXL1, ZCCHC7, TMPRSS5, APOF, F13B, HNRNPF, DUT, EDARADD, LRP2, TACC2, DMD, PYROXD1, DGKZ, IVL, ANGPT1, ALB, RPLP1, CD9, HBD, ANGPTL3, PTX3, TBC1D5, LCP1, PRDX6, FKBP1A, MIF, SPARC, TF, S100A12, SPTBN1, FAM3A, LCOR, MYO9A, ADAMTS13, WSCD2, MUC16, VCAN, HNRNPD, C1QB, SELENOT, APOC2, ZNF221, JCHAIN, HNRNPK, TXNDC17, SAA1, ITPRIPL1, POLA1, DST, TUBA4A, H1-5, CFP, AHNAK, FAT3, LYST, PPM1N, MYL6, NME2, PAFAH1B3, HSPA4, DMBT1, PSMA7, CD163, HBB, IL1RAP, ZNF33B, CA2, MATR3, HEG1, HMGB2, LGALSL, GYPC, SUMO4, RPH3A, COX17, GSN, ADAM10, ENO1, SLC1A5, AGT, ADAMDEC1, NCAM1, ITIH4, KLKB1, SLFN12L, CFHR1, TMPO, MYBPC2, COLEC10, CTSB, ANXA7, GSTA3, ASXL2, ZNF534, SAMD9, NEDD9, KRT2, IGF2, IFITM1, RNF114, UGT2B28, VAMP3, FSD1, CSTB, HSCB, AFM, SPTAN1, CHRD, TLN1, APOH, RNF17, ARFIP2, EMILIN1, DAAM1, THBS4, A1BG, SLC3A2, NPM1, DEFA3, APBB1IP, MPO, F5, TUBA1B, SPP2, ORM1, STX7, LAMC1, WDR35, ANXA5, LRRC59, SUB1, VIM, HELZ2, CLIC1, KRT9, KIT, ANGPTL2, PPIB, TKT, CSE1L, FBLN5, TMF1, SCLY, CLEC3B, PROS1, APOA2, ENPEP, CAST, DLG3, NOTCH2, SZT2, MVP, ADGRF5, TSPAN14, KRT72, ST8SIA4, PRDX5, HSBP1, VWF, MUC1, H3-5, AK7, CLEC11A, EZR, RCN1, LCA5, PKM, FCN3, CBR1, RFX7, KRT6A, GTPBP1, HBG1, NEB, RSU1, DOCK8, HSP90AA1, TXN, HNRNPA2B1, NT5E, F8, TPR, SF3B4, NME8, ITGA2B, SEC24A, KIF18A, MYCT1, RAD23B, CANX, NTSR2, DDAH1, CCDC47, PLIN3, OR2AE1, UFM1, SAA4, SLC9C2, ZMYND8, MAP7D3, GSTP1, ART4, CD5L, APOD, COL1A2, ECM1, PTPRM, LDLR, NBPF4, CFH, SYNE2, ERC2, CAVIN1, FBXO38, C4B, MEGF10, CD63, BANF1, LDHA, SRI, MARCKS, AP2A1, ADAM18, NEURL1B, MAP4, UBE2L3, ARHGDIB, TIMM13, C6orf58, ALDOA, COL18A1, SERPINA7, HEBP1, LRG1, ZFP3, SLC20A1, SLC2A2, GK3, ITIH3, PDLIM1, MYL9, ACTA1, CELA2A, ACTN4, OGN, AKNA, HSPA8, APLP1, TNXB, CLDN15, RAI14, HADH, BBS9, CRYBG3, EFEMP2, PEF1, GNG5, MED6, EIF5A2, SARM1, CNN2, USP44, SCEL, SLC16A3, TAGLN, SFTPD, C4A, GTF2F1, LTF, DSC2, HPR, AGL, MFF, MROH2B, APOC3, UBE2N, GRM3, C1QA, PPIA, DCTPP1, PRKCE, PSME2, EMCN, MASP2, BSCL2, HMGB1, AFP, RBP4, SELENOP, DPY30, DDX60L, PPP1R3D, KRT19, RNF40, FCGBP, GLT1D1, LMBRD2, PTBP1, CAPZA1, SAMD8, HP, IGFBP2, EXTL3, KNG1, NUCB1, C1orf56, RDH14, DGKI, WDR59, RPL35, FLOT1, C7, GGT1, RIOX1, LGALS3, FER1L6, XIRP1, STX6, SERPINA1, COL6A2, SORBS1, FAM151A, PSMB1, IDH1, SRSF2, CTNNA1, COL6A1, EXTL2, PRDX1, ACTG1, PSAP, NKX6-3, ARG1, TNKS, ANP32A, SH3KBP1, FRYL, RPS5, LOXHD1, SSC5D, PRG4, ILF3, GOLM1, CCSER2, PGAM2, TTN, MUC6, INO80B, TFG, FN1, TTR, MED15, CBX2, SF3B3, RGN, FAM3C, DOCK6, NAP1L1, ANXA2, A2M, PATJ, DCAF1, ORM2, FCN1, MYO7B, SANBR, ANXA3, ALPL, F11, UACA, RAB35, HABP2, KRT79, ZBTB43, FCN2, TGFBI, LAMP2, HBA1, FGA, S100A6, TCAF1, SH3TC1, PF4, CREB3, RPLP2, PZP, COL6A3, CFB, LSG1, DDT, NAA38, CAPN6, MAPRE1, LMNA, HNRNPA0, COMP, PKHD1L1, PRDX2, CCK, CKB, FBLN1, FABP3, EIF1, PCBP1, DOCK5, IKZF1, THBS1, HSPA2, SH3BGRL, APOA1, KCNK18, NDRG1, APP, SMARCC1, MT1X, ZYX, ENAH, PMFBP1, CEP95, ANXA4, SLIT1, LAMB1, RELCH, SLC44A1, LAMA2, CTTNBP2NL, P4HB, CALD1, BCL2L14, SELENBP1, TC2N, ATM, TPD52, ATP7A, TUBB3, ADGRG4, PEBP1, CMPK1, SELENOF, GAPDH, ACP1, SERPING1, CD36, COL1A1, HIVEP2, HSPB1, GPX3, LTBP4, PTK7, PGK1, SPTBN5, NME1, YWHAE, TAF5, GC, EML4, LARP4B, AZGP1, CIAPIN1, CLTC, LPCAT3, RYK, C9, KPNB1, FSTL1, CCDC13, HNRNPH1, H1-2, GPC6, TPI1, PARK7, ZSWIM9, ABI3BP, CFAP100, AMBP, PWP2, ZNF281, TSPYL2, C1QTNF3, LYZ, PODXL, ZFP82, DPEP1, SERPINA3, SLPI, NID1, SRRM2, MS4A7, CRYZ, MTMR12, ZNF521, SRGN, S100P, CCL5, PYCR2, HEBP2, USP28, RCN3, LASP1, SRSF3, MAP2K5, FLNA, TUBB4B, IGLL5, COL3A1, DPP4, FABP1, RAP1A, PSMD13, ANXA11, SETDB1, C3, S100A1, MUC5B, CNKSR2, DCD, CD2AP, H4C1, LUM, FGG, TSPAN9, PCK1, BASP1, HNRNPA1L2, OR8S1, PAFAH1B2, PID1, ARHGAP10, ZNF253, KRT18, GSTO1, PEA15, KRT39, CYTL1, PARVB, SERPINF2, FAM53C, YWHAQ, GYPA, CEACAM1, FAT4, PRKDC, ESRP2, ATXN2, ICOSLG, APOC4, SAA2, CBY2, PF4V1, COL5A1, UCHL3, TGFB1, PTTG1IP, RB1CC1
